Gene lists read by software from the paper's tables and supplementary files (Rummagene). Names were converted to human gene symbols, whatever the organism studied; row order is not kept.

Genes (27): CCDC12, CELF2, CLASRP, CLK1, CLK4, DDX21, DDX3X, DDX46, DHX9, EIF3A, GPATCH8, HSPA8, LSM7, LUC7L, NOVA1, RBM42, RBM5, SART1, SEC31B, SNRNP70, SNRPA, SPEN, SRSF5, TNPO1, U2AF1L4, YJU2B, ZFR
Column: 12672_2022_506_MOESM1_ESM.xlsx-Sheet1-SF
Caption: Supplementary material 1 (XLSX 16.7 kb)

Paper: PMC9393119
